Paper: PMC7493976
Gene lists read by software from the paper's tables and supplementary files (Rummagene). Names were converted to human gene symbols, whatever the organism studied; row order is not kept.

Column: 13059_2020_2152_MOESM8_ESM.xlsx-T-ALL_BART-Unnamed_0; 13059_2020_2152_MOESM8_ESM.xlsx-CRC_BART-Unnamed_0
Caption: 3 ranked TFs with binding sites enriched in these regions (Fig. 5a, Additional file **8**)  Additional file 8: Table S7. BART prediction results for oncogenic TFs in T-ALL and CRC
Genes (859): CBX1, BMI1, ZNF780A, ZNF792, JUN, ZNF28, DIDO1, SMC3, ZNF71, SIX2, BTAF1, PHF8, BCL6, NFYC, NKRF, KAT8, MRE11, ZNF574, NFAT5, DPF1, ZNF468, CEBPA, GTF2B, ZNF750, FOS, KLF5, DRAP1, ZKSCAN8, MAX, ZNF8, ELK4, NR4A1, TCF7L2, GTF2F1, NONO, ZFP37, PCGF2, NANOG, ZNF284, TLX1, TRAF7, ZNF534, ICE1, MEF2D, ZNF280D, CTNNB1, ZBTB26, ZSCAN5A, BARX2, SMARCE1, SUPT5H, ZNF282, ELK3, BRD4, POU2F2, HOXA9, TET3, NCAPG2, KLF9, ZNF384, ZNF479, TEAD1, BCAT1, TBX5, DDX5, ARNT2, SMAD2, BCOR, KLF11, ZNF436, ZNF92, RING1, SPI1, ELL2, HNF4G, ZNF547, SRCAP, ZNF257, LEO1, BACC1, PKNOX1, MEF2A, GMEB2, ETS2, ZNF618, H3-3B, KLF6, SETX, HMBOX1, BRPF3, EMSY, USP49, CTBP1, TSC22D4, RNF2, RUNX3, SNAI2, GLIS1, MECP2, CEBPG, MTA2, ETV5, CD34, ESR1, ZNF136, NPAT, DDX21, ZNF248, KLF7, DROSHA, CASP8AP2, ELF3, ZNF528, ZNF24, NR1H2, RFX1, E2F8, KDM1A, ZNF701, SFPQ, XBP1, BRD3, ZSCAN16, GREB1, ZEB2, MBD4, KDM6B, EPAS1, SOX11, ZNF641, NKX3-1, ZNF425, ZNF654, ZBED1, MYNN, ZNF382, FOXM1, SIX4, SIRT6, ORC2, HCFC1, STAT3, NFYB, GATAD2B, ZXDB, NR1H3, LIN9, ATF3, NFIL3, SCRT1, AGO1, SOX10, ZNF644, OSR2, PTPN11, POU2F1, PMEL, CRY1, HDAC4, FOXO1, ZNF592, CHAT, CD74, NEUROD1, INO80, MYH11, ZNF563, BACH1, BMAL1, REL, LMNB1, BCL3, ZNF597, BATF, GATA4, LMNA, BRCA1, ZNF335, IRF9, BANP, KLF17, L3MBTL4, BCL11A, ZNF341, NFE2L1, LARP7, POU3F2, ZNF260, CBX2, ZFP57, PBX2, RBBP4, GLI4, CDX2, SMARCC1, CAVIN1, ID3, SUZ12, PAX5, HDGF, MYCN, ERCC3, KLF12, ZBTB40, YBX1, NR2C2, MBTD1, ZNF320, MCM7, ZEB1, LDB1, ARID3A, ZNF84, EGR1, TP53, ZNF707, NIPBL, IRF1, ZSCAN23, HES1, NEUROG2, CHD5, AFF4, ZFP2, MYBL2, FOXP3, PRDM12, FOSL2, ZNF675, TP73, ZNF586, PPARGC1A, OVOL3, ZBTB11, FOXK1, MAFK, ING2, RUNX2, HNF1B, DDX20, WDHD1, MAFG, MEIS1, BAHD1, ATOH1, EOMES, ZNF429, ZMYND8, CEBPD, NCOR2, DEK, LRWD1, CBX4, CDK7, SIX5, NR2F1, HAP1, ZNF687, HDAC6, SMAD4, IKZF1, MBD3, KLF8, RELB, LYL1, E2F2, YBX3, KDM5A, NBN, ZNF391, CDC5L, HMGN3, DLX2, SSU72, ZBTB8A, MXD3, NFE2, ZNF197, ZNF18, MIER1, PCGF1, MNT, ZNF585B, TAF7, NFATC1, FOXJ2, ZBTB2, TEAD2, TCF7, ELF2, BARX1, AGO2, ZNF639, WWTR1, FOXH1, RBL1, ZBTB16, CREBBP, CENPT, FOXA2, MEF2B, CTBP2, GABPA, BCLAF1, CHAMP1, MAF, CTCF, ZBTB48, KDM3A, POU5F1, LMTK3, GATA6, ZNF549, BPTF, ZNF519, E2F4, HMG20A, ZBTB7A, CHRM2, GLI2, NCOR1, ZNF44, TOP1, MYF5, ATF2, FOXP1, ZNF362, VEZF1, FUS, TBP, CENPC, CREB3L4, ZNF554, GATA3, JMJD1C, CENPA, SSRP1, FOXO3, ZMYM3, ZNF121, SPIN1, ZNF783, SOX2, ETV1, RUNX1T1, CSNK2A1, GRHL1, HEXIM1, ELF1, KDM4C, EED, PLRG1, KAT7, NKX2-1, FOXK2, ZNF140, LHX2, ZNF518A, CTCFL, GTF3C2, TFAP2C, NR2F2, SCRT2, MED1, RARG, ZFP41, MED12, H2AZ1, KDM4B, KLF4, PRDM6, BRD7, TLE3, OLFM2, EBF3, CCND2, STAT5A, ZNF273, SMAD5, NFE2L2, H2AX, HNF1A, SMARCA5, KDM2B, EZH1, MCM3, GFI1B, SP1, ATF1, ZSCAN2, HIRA, USF2, CHD8, PAX3, ASH2L, ZNF467, CUX1, ZNF623, INTS11, XRN2, TET2, TAF3, RBL2, MLLT3, SP7, MEF2C, ZNF778, TAL1, FEZF1, NR2F6, RYBP, ZNF146, RBCK1, IKZF2, CDK9, ZNF768, ZNF324, MBOAT4, PSMA7, MEN1, CDK2, MBD1, HOXC9, ETV7, ASCL1, NME2, INSM2, TARDBP, CBX5, TFAP2A, RFX5, SREBF2, CDK12, ZNF143, GTF2E2, WRNIP1, KDM5C, SMAD1, SATB1, JUNB, GCSAM, HOXA6, TGIF2, NFRKB, RUNX1, SIX1, SP3, TCF7L1, ZNF16, MAFB, ZNF786, OTX2, ZNF331, GMEB1, ASXL1, ILK, PRDM10, DNMT1, ZNF133, ZNF138, BCL11B, JARID2, ZXDC, FLI1, HDAC2, FOSL1, ZNF808, TRRAP, ZNF765, BHLHE40, SNAPC1, ZBTB17, ETV6, ZSCAN22, PSIP1, PBX3, SRSF3, CBFB, ZNF490, TTF2, KDM1B, ZNF281, BRD1, PML, IRF5, ZNF573, ZNF695, EHMT2, ZNF134, TRIM25, CDCA2, POLR3A, GRHL2, HEY1, SETDB1, CSDE1, ZNF76, L3MBTL2, ZNF605, ZNF101, REST, ZNF274, EZH2, GPS2, PGR, ZNF263, MBD2, ZNF366, AHR, NCAPG, ZNF649, GATAD1, KDM4A, TRIM24, ZNF22, EBF1, PRDM11, DPF2, CCNT2, BACH2, WT1, ZNF697, TCF4, HNF4A, CREB3, E2F1, ZNF287, BANF1, SMC1A, SAP30, DPPA2, ZNF671, ING5, YAP1, TFDP1, ARRB1, MITF, EGLN2, ADNP, SOX13, VDR, DNMT3A, MLLT1, GLIS2, ZNF580, CD59, EMX1, LMO1, PHF6, OGT, ZNF48, ZNF75A, RPE, ZNF26, TFAP4, HHEX, IRAK4, ETV4, RAG2, CAMTA2, KLF13, RCOR1, RBPJ, ZNF441, RXRA, TBL1X, ZNF611, FOXA1, PTTG1, CHD1, IRF3, CBX6, ZNF75D, ZNF664, ZNF766, DLX1, IRF4, ZNF175, ZNF445, ZNF680, ZNF610, DCP1A, TEAD4, ATF7IP, ZNF182, ZFP64, CBX8, DAXX, LEF1, PRDM2, USF1, SCML2, ZNF346, KLF3, RBP2, ZNF800, NELFA, ZNF100, RAD51, ZFX, ETS1, GATA2, ZNF486, MYOD1, CHD2, ZNF217, NFIA, CDK6, ZNF239, ERG, MAZ, TIAM1, DMC1, GTF2I, SMARCA4, EP300, HBP1, RELA, RFX2, HIC1, FOXP2, SREBF1, POLR2A, HOXA1, ICE2, H3-3A, ZNF354C, SRF, DUX4, ZNF169, PATZ1, SUMO2, AEBP2, KLF10, HOXB13, ZNF343, ZNF512, KDM5B, ZNF17, AR, GTF2A2, ATF4, STAT5B, TBL1XR1, THAP11, EGR3, ZNF584, PDX1, THAP1, NR3C1, RAD21, SND1, ZNF93, SP140, ASCL2, FOXG1, AFF1, MECOM, INTS3, SIN3A, HJURP, ORC1, ZNF280A, ZNF304, ZFP28, PRDM14, TSHZ1, SPDEF, REPIN1, UBTF, ZNF600, ZBTB6, NSD2, ZNF558, STAT2, NRF1, ZNF317, PITX3, CREB1, ZNF823, NFKB1, STAT4, TCF12, ZNF207, SMN1, MYOG, ZNF189, KAT5, FOXD2, ZNF770, PRAME, ZNF585A, SON, ZBTB14, ZBTB42, NELFE, PARP1, CLOCK, SETD1A, SOX9, RUVBL1, E2F6, KMT2A, HDAC1, ZSCAN20, STAG1, RAC3, EHF, ARNT, ZNF35, GATA1, KMT2B, RXRG, RARA, E2F5, ZNF202, PHF2, YY1, FEV, HLTF, POLR2H, KMT2D, JMJD6, JUND, HES2, ZNF692, BRD2, ZNF501, ZNF440, ZBTB7B, ZNF589, PAX6, MAML3, UHRF2, CHD7, HSF1, APOBEC3B, PYGO2, NCOA1, NOTCH1, E2F3, HDAC3, TDRD3, BATF3, SUMO1, TBX21, SMAD3, PRDM1, HINFP, ZMIZ1, HOXA2, EPC1, ZFAT, SP2, ASH1L, SP4, GLYR1, IRAK1, ZNF488, MYC, ZNF414, IL1B, KLF16, CBFA2T2, ZNF837, FANCD2, KDM6A, POLR2B, CBX3, ESCO2, CREM, NFATC3, COPS2, ZBTB1, HOXA4, ZKSCAN5, NR5A2, ZNF292, HLF, ZNF83, ZFP69B, POLR2M, TERF1, KLF15, MXI1, TRIM28, TERF2, ZNF674, NFKB2, TAT, NFIC, ZNF682, SGF29, TCF21, ZNF430, BRD9, HIF1A, SOX4, ELK1, CTRL, KLF1, ZKSCAN1, ERCC2, LMO2, PRKDC, ZNF350, UBE2I, ZNF2, ZNF793, PIAS1, SMARCC2, TTF1, MYB, ERCC6, POLR3D, DEAF1, ZC3H8, CDK8, CNOT3, ZIM3, ZNF506, RB1, SPIB, TAF1, WDR5, MAFF, SRC, HMGN1, TP63, ZNF318, GRHL3, ZSCAN29, DNMT3B, TRIM22, PAF1, STAT1, CEBPB, ZNF485, SLC22A2, NFYA, ZNF438, ZNF423, ZBTB10, ESRRA, EGR2, SF1, ZNF394, PBX1, MTA3, E2F7, ZBTB33, PPARG, SMARCB1, PPARD, ZNF740, ZNF264, PROX1, HDAC8, RBBP5
